Paper: PMC5542017
Gene lists read by software from the paper's tables and supplementary files (Rummagene). Names were converted to human gene symbols, whatever the organism studied; row order is not kept.

Column: 41525_2017_8_MOESM1_ESM.docx-2-Skin_melanoma_GWAS_2
Caption: (GWAS) for choroidal UM was conducted in populations of European ancestry (see Supplementary Fig. **1**)  Supplementary Information
Genes (14): TYRP1 CCND1 OCA2 SLC45A2 TYR VDR CDKN2A ATM MYH7B CDK10 PLA2G6 ERCC5 MX2 IRF4
